Paper: PMC8387907
Gene lists read by software from the paper's tables and supplementary files (Rummagene). Names were converted to human gene symbols, whatever the organism studied; row order is not kept.

Column: main.nxml--Gene_symbol
Caption: apoptosis including APAF1, CASP9 and BCL2L11, as well as downregulation of anti-apoptotic gene BIRC3 (**Table 1**)  Genes which are upregulated (denoted by a + sign), or downregulated (denoted by a - sign) in MGH-U3 cells transfected with Tyro3 siRNABCL2L11CASP9APAF1ERCC5LIG4OCLNMAPK14MAP2K1MAP2K3CCND2BIRC3SNAI2TBX2
Genes (13): APAF1, BCL2L11, BIRC3, CASP9, CCND2, ERCC5, LIG4, MAP2K1, MAP2K3, MAPK14, OCLN, SNAI2, TBX2
